Paper: PMC11427316
Gene lists read by software from the paper's tables and supplementary files (Rummagene). Names were converted to human gene symbols, whatever the organism studied; row order is not kept.

Column: DataSheet1.docx-0-Genes
Genes (7): FCMR GAPDH S100A9 FHL3 SOCS2 JCHAIN S100A8
